Source: Rummagene, which extracts columns of genes from supplementary tables. Genes are given as human symbols even where the study used another organism, and not in the table's order.

Genes (1713): PAPOLA, KHDC1L, MTFMT, SUPT5H, CNBP, DHX30, SPATS2, RPL21, PRIM1, RPL22, RPS26, GSPT1, BARD1, CCDC59, RBFOX3, SNRPA1, ADAD2, PIH1D1, PRR3, ISG20, RPL15, WDR4, PTBP3, GAR1, INTS11, MRPL35, PHF5A, NAA38, EIF4E1B, NOVA1, TARS3, SRSF8, RPL39L, MRPL33, THUMPD3, MRPS17, ALYREF, TXNL4A, PDIA3, SLC3A2, DHX32, DDX4, SREK1, AARS1, TERT, SNRNP48, RCC2, IPO13, FYTTD1, HNRNPD, HSPA8, SRFBP1, PABPC1L2B, CLASRP, CSTF2, RBMY1E, SNRPF, H4C8, RBM28, THOC1, THUMPD1, TRAP1, MRPS18C, UPF3A, UPF1, RALY, TENT4A, SNRPB, ERAL1, TRMT10C, ENDOG, POLDIP3, APTX, TDRD3, COL14A1, DDX56, GTF2F1, CAVIN1, UTP25, TRMT6, YWHAE, EIF4G2, NUDT21, YTHDF1, PEBP1, RBM12B, GPATCH1, LCMT2, SETD1B, TEFM, CAST, ENDOU, POLR2E, DROSHA, MRPL10, AKAP1, ARCN1, DDX24, CWC25, RBFOX2, NSRP1, PCBP1, RBM45, DKC1, TRMT112, SAP18, EIF4E2, CDC42EP4, MTIF3, POLR2B, EIF2S2, DDX59, LGALS1, TSEN15, NUP153, PRKDC, ZC3H14, MRPS6, RANBP17, EIF2B5, EEF1A2, DALRD3, HNRNPA3, EIF2B4, FLYWCH2, TENT2, PARP4, AATF, SNRPA, RCL1, UCHL5, TARS2, PSIP1, MRRF, MRPL16, NOL8, SAMD4A, NSUN3, ZMAT3, PIWIL4, GNL3L, ALKBH5, GTPBP1, RNASE10, REXO5, MTPAP, CPEB3, PTPN1, CNOT4, RPL13, PTRHD1, EIF4B, IFIH1, TNPO3, DAZAP1, SRSF6, STN1, CCT4, RRP8, PTBP1, RPL10, LARP1, EXOSC7, UTP14C, PQBP1, CCNT1, INTS3, GANAB, PPP1R10, NYNRIN, RPS20, MKRN3, MRPL13, N4BP1, SF3A2, RBM48, NOCT, RNASEK, RBM25, DHX36, ATP5F1C, UNKL, SF3B3, LIN28B, EIF3J, TDRD5, SNRPB2, SERBP1, RPN1, ERN1, C1orf52, OASL, YBX3, RPS15, TDRD15, FTSJ1, POLR2F, TFRC, TAF15, EIF5AL1, DUS4L, RPF1, CCDC86, HERC5, UPF2, TSEN54, AKAP8, RPL27, POLR2J, CPEB4, POLR2H, ETF1, NOC4L, CARHSP1, CLK2, RBMY1B, ALDH18A1, SNRNP35, MRPS30, TRMT1, MTHFSD, CCDC137, RPL10A, CELF4, RSL1D1, DUT, RSRC1, MRPL28, STRBP, ZNF579, RPL26L1, RPS11, EIF3G, RBM3, DHX57, FAM120C, EIF2AK3, AK6, SLC4A1AP, SMAD1, GRSF1, MBNL2, DCP2, UTP4, FBXO17, NUFIP2, DDX25, ADK, SMAD7, KHDRBS1, RARS1, GPATCH4, NXF3, MARK2, LSG1, HBS1L, LUC7L, PPIG, EEF1AKMT2, CWF19L2, PABPC4, MRPL39, NOLC1, GTPBP2, RPL36, LONP1, AKAP8L, ANG, EIF3H, LSM11, CANX, RBM17, DDX49, PRPF18, PWP2, TOP1, NSA2, ENO1, HNRNPU, KHSRP, URM1, PELO, POP5, C1D, NXF1, RPS27L, RDX, APOBEC3C, TLR7, SF3A1, TNRC6A, SMN1, HNRNPLL, HENMT1, CTU1, IMP3, CLP1, LTA4H, SRSF1, WDR6, ACAA2, NDUFV3, INTS10, ISY1, PHF6, CARS2, SYNE1, MTREX, NOL10, TRIP6, RBMX2, EEF1A1, MDH2, ADAD1, CNP, LUZP4, ENOX2, RPL35, MRPL49, MRPL11, PPAN, SMG6, ISG20L2, EIF3CL, HADHB, ZNF598, SURF6, SETD1A, CHD3, DHX38, RPS3, SF3B2, ZC3H10, GPKOW, PAIP1, MAP4, RPS4Y1, RNH1, MTG1, HLA-A, GEMIN2, ILF2, POLR1E, PIWIL3, HEXIM1, RIOK2, RNF17, EIF5A, RNGTT, BICC1, RRP1, PCF11, MEPCE, GNL1, STAU2, DCP1B, DYNC1H1, TDRKH, RBM12, MRPL52, GEMIN4, RBM20, RAMAC, HSPB1, MAK16, SKIC8, DDX18, TRMT10B, MEX3C, CPEB2, BYSL, DNAAF2, RAE1, ZNF346, ADD1, TSR3, ZC3H12D, PABPN1, SUPT16H, APOBEC4, MKI67, RBM10, XRCC6, YBX2, PRDX1, ZRSR2, XPO1, HARS1, KPNB1, CNOT9, SRP54, ZNFX1, FMR1, NOC3L, GFM1, RRP1B, SYMPK, RAN, RAVER2, RTL3, MARF1, NOP14, NOL7, HNRNPA1L2, CELF1, DDX28, RPLP0, RPS19BP1, SMAD4, ASCC1, MRPS14, RPS28, RPUSD4, FARS2, EIF2D, AEN, USP10, MRPS35, TYW1, MEX3A, RBM38, HEATR1, TRDMT1, TARDBP, EXOSC8, HNRNPAB, DAP3, MRPL2, CPSF4, PIH1D2, NARS1, IGHMBP2, NME1, RPS6, WDR36, PUS10, PUS7L, LRRC47, SON, EIF2A, FIP1L1, MRPL12, ZNF385A, EIF2S3, IPO4, GPATCH8, WARS1, USP39, HNRNPH1, ANGEL1, PES1, PURA, UTP20, PCBP4, LARP7, AGO3, PPIB, UTP14A, DDX54, TPT1, ELAC2, TSEN34, AUH, RNASE2, NVL, SRA1, GCFC2, SUPV3L1, NUP42, DBR1, DAZ1, PABPC3, BCLAF3, PIN4, C1orf35, ADAR, AZGP1, SAMD4B, SAMSN1, NCBP1, BMS1, EIF2S3B, KHDC1, SLU7, CSTF1, PKM, ELAC1, DDX21, QTRT2, RBM41, HARS2, ZFC3H1, SND1, RBM34, LSM14A, POLR2K, SMG8, TWF2, TRIM21, DAZ4, SARNP, LSM4, CHLSN, PPIL3, CMTR1, DDX3Y, RBM39, CELF2, ZCCHC13, WBP4, TRNAU1AP, RNASE12, HMGB2, SMAD6, TRMT1L, NSUN2, KIF1C, NSUN6, ZC3H12C, CCT6A, U2AF2, RBM5, PPP1R8, THOC7, TOE1, POLR2I, RPS25, SMN2, TFB1M, RC3H2, TDRD1, NUTF2, ZC3H15, RNMT, NCBP2L, PRKRA, ZC3HC1, MRPS5, ESRP1, RRP12, SRP72, FXR2, S100A4, POLRMT, NUSAP1, ERI1, IFIT2, LGALS3, PLEC, NARS2, SNRNP27, PDE12, DZIP1, TEP1, NSUN7, PUS7, THOC5, PARP1, PARK7, RPS17, PIWIL2, TNRC6C, NOL9, XAB2, RPL28, ZFP36, SEC23IP, OAS1, RPP30, AIMP1, FARSB, ZYX, SNUPN, SRPK2, DDX20, HNRNPA0, KARS1, ZMAT2, GTF2E2, EXOSC5, CSTB, CWC27, R3HCC1, ZCCHC24, ADAT3, DARS2, HNRNPR, SLC25A5, CNOT11, RBMXL3, TTF2, IPO9, LLPH, SCAF8, WARS2, DIS3L2, RPL38, NPM1, PRPF39, HNRNPA2B1, TBL3, DNTTIP2, PRPF6, LUC7L3, CPEB1, PRRC2A, DHX15, RPP25L, UTP6, SSB, DHX16, RUVBL1, ZNHIT6, DRG1, PTRH1, KHDRBS3, METTL16, INTS5, GEMIN8, SYNCRIP, TUT4, C1QBP, NKRF, RO60, LSM10, CHERP, METTL3, UTP15, RNF113A, ZFR, TNPO2, R3HCC1L, LARP1B, RARS2, GUF1, NPM2, UTP11, SNRPE, WDR83, RPS15A, PUS1, RBM15, AFF4, GRN, DHX37, REXO1, U2AF1, EIF3C, KHDRBS2, CNOT8, PABPC1, CLK3, DDX19B, TRMT2A, METTL25B, IARS1, DHX8, DHX35, MRPL51, GEMIN5, NOB1, EXOSC4, NPM3, DHX58, DDX43, STRAP, XPO7, MRPL48, APOBEC3H, PABPC4L, EEFSEC, SRSF12, RP9, RNASEH1, DMGDH, TDRD9, QARS1, AFF1, FASTKD5, XRCC5, DHX33, PRPF19, RNASE6, MTDH, ALKBH1, DDX5, HUWE1, PURG, MEX3B, YARS1, EEF1B2, NOL12, METTL14, MANF, RBMX, MRPL58, FAM32A, DIS3L, PAN2, ZNF638, VARS2, DDX3X, RRP7A, NOL6, DDX42, DND1, G3BP2, EIF2B3, MRPL23, RSL24D1, SART1, SUMO1, TCF20, RBM8A, HNRNPCL1, DDX27, HSP90AB1, EIF4E, HELZ, SUPT6H, SNRPD2, FSCN1, CSDC2, ANXA2, NOP56, LRRFIP2, PARP12, EIF2AK1, MRPS11, RPL5, CCAR1, TDRD10, FASN, SRPRA, RRP15, SSU72, THOC6, TSFM, SF1, YTHDC2, TYW2, RC3H1, ADARB2, RPL34, MRPL27, CD2BP2, RANBP2, NQO1, FAM120A, EIF3K, GTPBP4, SNRNP70, GATC, TRMT61A, HSPD1, MRPL53, MBNL1, RBFOX1, DNMT3B, RRP36, PIWIL1, TSR2, SARS1, SEPSECS, ELAVL1, RPS19, XPOT, ZCCHC3, ASH1L, MIF4GD, FLNA, RRBP1, KGD4, PUF60, PDIA4, LSM7, EDC3, ADAT1, ACO1, RPUSD3, RNASE3, LYAR, ANKHD1, RBM42, DDX60, HNRNPDL, RCC1L, SPOUT1, APEX1, FBL, HELZ2, ZFP36L1, TENT5A, RPLP2, HINT3, DAZL, SETX, SF3B4, YBX1, WDR75, BST2, SWT1, FDXACB1, MRPL15, SNU13, RPS5, SNRNP25, BRIX1, MTRF1, POP1, MPHOSPH6, DQX1, DNMT1, PPIE, CPSF1, NOP16, RPL23A, SMNDC1, ZGPAT, SECISBP2, TRA2A, RPP25, CPSF4L, RBMY1A1, CWC15, MRPL41, MRPL22, ZC3H18, CKAP4, IMP4, RNASE11, ABCE1, TNRC6B, MRPS33, TRIT1, RPS27, DHX40, ELAPOR1, SRRM2, CCAR2, RPL3, SLBP, FMC1-LUC7L2, KRI1, SRRM1, INTS12, DDX31, CWF19L1, RPGR, PUS3, SNRNP200, SPATS2L, EARS2, EDF1, MRPL19, EMG1, RPS14, MSI2, CPSF6, EIF4E3, ZC3HAV1L, INTS6, LSM1, NOP9, RPL4, PTRH2, ZC3H12A, RBPMS2, CDK9, HDGF, AFF2, EIF2AK4, G3BP1, SF3A3, RIGI, UTP3, HNRNPK, ABCF1, LAS1L, CNOT10, DARS1, WDR5, MEX3D, IARS2, EIF1AY, PRPF40B, SNRPG, GARS1, CAPRIN1, PABPN1L, MRM3, PCBP2, RBPMS, ZCCHC14, TMSB4X, YTHDF3, RUVBL2, BAZ2A, DYNLL1, RPL26, SFPQ, DENR, SCAF4, RBMXL1, CEBPZ, UBAP2L, YTHDF2, UBA52, MFAP1, RPS16, FARSA, DDX39A, RBM18, DCAF13, RPP14, CISD2, CELF5, NOP58, SRP19, TRMT2B, KMT2C, GTPBP10, URB2, CLK4, SRRM3, IFIT5, MRPL44, TIPARP, RPSA, TARBP1, RIDA, SARS2, PARN, NXF2, DIMT1, SNRPD1, RNASEH2B, EIF3E, RBMS2, CSDE1, PRPF38B, PDCD11, EXOSC1, RPL36A, MRPL46, RBM4, EEF1G, NOP10, SHQ1, ATP5F1A, SETD7, DIS3, RBM26, NHP2, CCDC9B, NIFK, MRPS28, HNRNPM, TRMT13, GLE1, PLRG1, PUM1, DNAJC2, XRN2, POLR2L, RBM33, UBE2L3, ZC3H12B, RIOK1, RPL39, RAVER1, TSLIG3B, SF3B5, TPD52L2, MCTS1, SECISBP2L, PYM1, EEF1E1, CALR3, GLRX3, FRG1, STXBP1, ZC3H6, CNOT1, MRPL30, KRR1, RRP9, RBM43, MSI1, GEMIN7, CWC22, ZC3H11A, TSLIG3C, IGF2BP3, SCAF11, MRPS15, KTN1, DDX51, APOBEC1, CHD2, TXN, EXOSC10, PPIA, SUGP2, XPO4, PPARGC1A, RBM6, SRSF4, NSUN4, MECP2, C14orf93, GTPBP3, NOC2L, DHX9, SNTB2, TRPT1, ATXN2L, PRPF8, OAS3, SRSF7, SRRT, ACTN4, RPL27A, MRPS26, LRPPRC, IMMT, HNRNPH2, EIF1, BOP1, PNPT1, USO1, LARP6, RPS13, MVP, MRPS22, TRMT61B, CTIF, ZNF239, METAP2, NMD3, QKI, HEXIM2, DAZ3, MRPL37, APOBEC3F, CELF6, IPO8, ZFP36L2, PSMA1, DDX41, PUM2, TIA1, PNO1, NOA1, MRPL43, SRSF3, TARBP2, QRSL1, NXT2, AGO1, MYBBP1A, ILF3, CLK1, HNRNPUL1, PNRC2, RBM46, ARL6IP4, PEG10, EIF3A, FBLL1, PRPF3, PHRF1, FTSJ3, XPO6, DYNC1LI1, SUB1, DGCR8, EIF4H, DZIP1L, TRMT5, BZW2, FKBP3, PABPC5, ATXN1L, RBM19, BZW1, FASTKD3, GEMIN6, MOV10, RPL23, HNRNPF, MRPL4, L1TD1, PPIL4, SRP68, MOV10L1, PTCD1, MRPL47, GNL3, P4HB, SMG7, LARP4, ZNF768, MYEF2, RPS7, DNAAF6, RPL7L1, RPL30, LRRFIP1, MRPL40, RPL6, MARS1, TGS1, NIP7, DEK, MAZ, UNK, RPL32, URB1, ZCRB1, MRPS25, PNLDC1, DCPS, TYW3, ATXN1, MSL3, UBAP2, MAGOH, TSR1, RPS12, YWHAZ, GTF3A, PRORP, YARS2, TXNL4B, AGFG1, SMAD2, SART3, EBNA1BP2, AAR2, MRPS9, PSMA6, MARS2, SAMHD1, ELAVL3, SAFB2, SPEN, CCNT2, UBTF, CTNNA1, TSLIG3A, PTGES3L-AARSD1, MRPS23, NOL11, NUFIP1, PTCD3, ARHGEF1, CCDC47, TEX13A, ERI3, RBM22, RBMS3, IPO11, USP36, SERPINH1, JAKMIP1, STAU1, ACIN1, ESF1, WDR3, PTGES3, TFAM, EIF4A1, ZCCHC2, ESS2, KNOP1, NGRN, CNOT6L, ALKBH8, DDX60L, MRPL3, NR0B1, CNOT6, RPL24, RPL35A, RPS8, DUSP11, AHNAK, TES, RPL10L, HLTF, IFI16, COA6, ZFR2, TFB2M, RNASE7, TSEN2, SEC61B, ENOX1, MRPL34, SCAF1, SNRNP40, USB1, RPS4X, ELAVL2, PDCD4, TLR3, EFL1, MTRF1L, MRPS27, NOP2, RNASE13, RPS9, FXR1, CARS1, WRAP53, INTS8, RTCA, API5, METTL5, TSN, TIAL1, SSBP1, AARSD1, EEF2K, RPL7, POLR2A, TFIP11, NANOS2, PATL2, EIF2AK2, NOL3, TASOR, KAT8, PRPF40A, TSNAX, MRPL55, EIF2B1, PSPC1, NAF1, ZRANB2, MAGOHB, UHMK1, DUS2, TNS1, DDX1, SEC63, MBNL3, CPSF2, PPARGC1B, SBDS, SMAD5, TRIM71, TRUB1, SF3B1, HNRNPH3, DDX6, SNRPC, CIRBP, WDR43, MRTO4, CPSF3, RPUSD1, TLR8, TRMT11, REPIN1, RPL31, RPL37, CORO1A, PNN, TRUB2, C11orf68, R3HDM1, CRNKL1, RBMS1, THUMPD2, TUT7, CLNS1A, FCF1, PRPF38A, CCDC9, LSM12, MRPL54, TRMT10A, RBM7, EXOSC6, EIF5B, TOP3B, PPIH, RPS2, QTRT1, FASTKD2, CRKL, TYW5, PAIP2B, DCP1A, KHNYN, DUS3L, MPHOSPH10, FTO, FAU, RPL36AL, HDLBP, EXOG, RTRAF, DDX23, UBA1, DNAJC17, YTHDC1, WDR12, RNASE1, CHTOP, THG1L, ATXN2, DDX47, GRWD1, XRN1, PPWD1, H1-0, ZC3HAV1, RPL9, CRYZ, PUSL1, RBM15B, PELP1, NOP53, RBM44, PSMD4, CSRP1, EZH2, IFIT1B, RPL22L1, FAM120B, NELFE, FKBP4, CCDC124, MRPL1, DUS1L, MTRFR, PRPF31, EXOSC2, EXOSC3, UBFD1, YRDC, LSM14B, RTF1, RPS23, ARHGEF28, YWHAG, SLTM, BCDIN3D, HNRNPL, SRSF5, PARS2, FNDC3A, CTU2, APOBEC3G, PPRC1, INTS6L, KRT18, SRRM4, PAPOLG, DDX39B, RTCB, HMGB1, EIF2S1, H1-5, RNF113B, DAZ2, U2SURP, NSUN5, H1-2, NAT10, SAFB, AQR, PURB, MRPS24, CELF3, TARS1, RPL3L, SMG9, EIF1B, EZR, RNPS1, DDX46, RBM14, REXO2, CACTIN, EIF3M, CAPRIN2, SSRP1, SMAD3, SRSF2, MRPL32, PUM3, MRPL42, DIAPH1, TRNT1, FSAF1, CMSS1, RBBP6, NCBP2, EIF1AD, RPL17, LRRC59, DDX50, MTO1, NOM1, INTS2, ERI2, HTATSF1, RPL37A, ENDOV, NUDT16, GFM2, EXO1, RPP40, SRP14, MRPL24, PTCD2, TRIM25, ANKRD17, EIF3D, NOVA2, DDX53, DDX17, MRPL18, EEF2, ABT1, MKRN1, RPP38, DDX19A, SIDT1, RPL29, MRPL9, ZNF326, ZMAT5, ZC3H13, ZNF622, IGF2BP1, BCLAF1, EED, EIF3I, POLR2J2, RPL18, RBMXL2, SMAD9, TRIM56, NXF2B, CDC40, LARS2, EIF4A3, MRPS7, RPUSD2, RPL11, AARS2, IPO7, EWSR1, FDPS, IFIT3, RPLP1, IREB2, TRMT44, INTS9, PAN3, SFSWAP, NXT1, TDRD6, RPL18A, NAP1L4, PHAX, TDRD7, PCBP3, PLD6, FASTKD4, TCOF1, PABPC1L, SMG1, LSM5, GNL2, RPS10, R3HDM2, PATL1, RPS29, MRPL21, FUBP1, CSTF2T, IFIT1, METTL2A, EIF5, RPF2, SRSF10, SIDT2, PINX1, EIF4G3, MRPL36, INTS1, MRPS12, AFF3, MAEL, CPSF7, SRBD1, RPL19, EIF4ENIF1, POLR2D, NANOS3, SNIP1, METTL2B, LSM6, SUGP1, ZC3H7A, U2AF1L4, MRPS21, RRS1, XPO5, CSTF3, REXO4, EDC4, NONO, AKAP17A, PRRC2C, PSTK, TRA2B, NCBP3, NFX1, TDRD12, NOSIP, DZIP3, MRM2, DHX34, DHX29, DRG2, SYF2, PPHLN1, POLR1G, APOBEC2, SRSF9, MRPS18A, SUCLG1, OAS2, TUT1, DNAJC21, NAA15, ZCCHC9, ADARB1, FASTKD1, RBM27, ZCCHC7, RPL41, PSMC1, ZC3H7B, KIN, MRPL17, RPL8, PAIP2, EFTUD2, POP4, RNASEH2A, PRP4K, BOLL, NUCLEOLIN, POLR2G, APEH, RBM23, RPL12, ZCCHC8, SNRPD3, RPS24, DDX10, PAPOLB, ZC3H8, ESRP2, SCG3, AIMP2, BCCIP, ZCCHC17, RBMY1D, SNRPN, ZNF473, SRSF11, TENT4B, UTP23, EIF3L, RNASE9, GSPT2, POP7, UPF3B, STIP1, HSP90AA1, EIF6, ZNF106, ANGEL2, BUD13, INTS7, MRPS34, LRP1, EIF5A2, CNOT7, CNOT3, IPO5, FASTK, MKRN2, SUPT4H1, RPS3A, PRPF4, SLIRP, ZC3H4, RPS21, TRMU, RNASEL, BRCA1, HNRNPC, RNASEH2C, SMG5, RBM11, RIOK3, CDK5RAP1, RPS27A, RBMY1J, AGO2, RNASE8, HSPE1, RTN4, RNASET2, MRPS10, FUBP3, BAZ2B, ERN2, UTP18, RNPC3, EIF3B, ZC3H3, IGF2BP2, SNW1, AGO4, THRAP3, DICER1, TPR, ADAT2, MRPL14, PDCD7, LIN28A, RPL7A, LSM3, ALDH6A1, SUZ12, CPNE3, RBM24, CASC3, MATR3, PTBP2, HSPA9, PKN2, MRPS31, TUFM, MRPL50, TBL2, FUS, RPL13A, RBM47, NANOS1, NGDN, TCERG1, EEF1D, RALYL, RNASE4, MRPS16, EPRS1, PABPC1L2A, CDC5L, NUDT16L1, RBM4B, DXO, METTL1, CALR, HABP4, GOLGB1, CMTR2, EIF4A2, BTF3, FNDC3B, RANBP6, ELAVL4, RACK1, DDX55, RPL14, EIF2B2, HNRNPA1, LARP4B, GAPDH, RBMY1F, A1CF, INTS4, TNPO1, PA2G4, THOC2, MRPL20, CNOT2, EIF4G1, MRPS2, SLC16A3, LARS1, TST, MRPL38, HNRNPUL2, SRP9, THOC3, GRB2, MTIF2, EXOSC9, SKIC2, UBE2I, EIF1AX
Column: Table_1.xlsx-1734_RBPs-Unnamed_1
Caption: this study was curated from Gerstberger et al. (3) and Bhargava et al. (12) (**Supplementary Table 1**)  Click here for additional data file

Genes (82): TOP1, SRSF2, CARS1, SETD1B, LSM14A, PABPC1, AFF1, EWSR1, TFRC, EED, PSIP1, SFPQ, RBM15, DICER1, CLP1, LARP4B, CPEB3, DEK, EZR, PHF6, HLA-A, PRPF40B, SPEN, SBDS, TPR, BARD1, A1CF, ZRSR2, CRNKL1, RPL10, PCBP1, ZCCHC8, HSP90AB1, HNRNPA2B1, EIF4A2, SND1, U2AF1, KMT2C, FIP1L1, CNBP, DGCR8, AFF4, SRSF3, SMAD3, SMAD2, XPO1, YWHAE, KTN1, THRAP3, AFF3, EIF3E, MSI2, DDX5, DDX10, EZH2, IGF2BP2, NPM1, TAF15, RPL5, BRCA1, QKI, CHD2, SUZ12, DROSHA, CALR, CNOT3, RANBP2, HSP90AA1, DDX3X, EIF1AX, FLNA, NONO, RPN1, DDX6, FUBP1, FUS, RPL22, SF3B1, RBM10, TERT, SMAD4, BCLAF1
Column: Table_3.xlsx-COSMIC_RBP_GENES-Table_3_v1
Caption: of these RBP genes possess mutations that drive the cancer phenotype (Figure 1D and **Supplementary Table 3**)  Click here for additional data file

Genes (21): MRTFA, NUP98, MYB, ETV1, ETV4, JAZF1, TFE3, NUP214, RSPO3, HOXA9, ROS1, RUNX1, ALK, BCL6, BRAF, MECOM, IGH, KMT2A, RET, USP6, PDGFRA
Column: Table_3.xlsx-COSMIC_RBP_GENES-Unnamed_16
Caption: of these RBP genes possess mutations that drive the cancer phenotype (Figure 1D and **Supplementary Table 3**)  Click here for additional data file

Genes (17): THRAP3, DDX6, SRSF3, LARP4B, LSM14A, SFPQ, ZCCHC8, SPEN, CRNKL1, FUBP1, TPR, CNBP, PABPC1, HNRNPA2B1, BCLAF1, NONO, A1CF
Column: Table_3.xlsx-Intersections-Table_3_v1
Caption: of these RBP genes possess mutations that drive the cancer phenotype (Figure 1D and **Supplementary Table 3**)  Click here for additional data file

Genes (236): MRPS18B, PABPC4, POLRMT, FASTKD3, PSMA1, RNASEL, RPL35A, WBP4, ATXN2L, NSA2, GRSF1, RPL41, GNL3L, LCMT2, POP7, HNRNPLL, TCF20, NSUN7, API5, CPSF2, SEPSECS, RPUSD3, ZCCHC14, CHD3, WDR83, EIF3D, SWT1, SPOUT1, RNMT, GTPBP1, AARS2, EEF1AKMT2, PPIL3, PRPF6, SRP54, DHX16, RACK1, YBX3, MPHOSPH6, LAS1L, RPL34, BZW1, HABP4, FASTKD5, RSL1D1, MRPL32, SKIC2, BYSL, PURA, MRPL44, R3HCC1, RCC2, UTP25, NOL6, CCDC9B, SRPRA, NOP53, PPIG, NIFK, EMG1, RPL39, MRPS34, ZC3HAV1, TYW3, POLDIP3, INTS6, TARS3, DMGDH, EIF2S1, SRBD1, MRPS12, IFIH1, TBL3, IMP3, CNOT6, KRI1, PUS7L, IMP4, BCDIN3D, PIWIL3, MRPL10, DDX51, RPL23, PURG, MRPL30, METTL5, RBM23, CNOT8, RBMXL1, TIA1, PPAN, PAPOLA, MRPS23, FTO, N4BP1, CIRBP, CSRP1, GTF3A, PURB, KAT8, C14orf93, C2orf15, SNRPG, RBM45, RPP25, PPWD1, RPUSD4, EIF2D, PAPOLG, EIF2B4, GOLGB1, FTSJ1, HNRNPA1L2, PTGES3, UPF3B, RSL24D1, RBM43, RPL17, FAM120B, SCAF1, MRPL48, PRPF31, LSM1, RPS29, USO1, ESRP2, MRM2, CCAR2, MBNL3, STN1, UTP3, TRIM56, FTSJ3, PCBP4, DALRD3, TRMT44, DHX38, DNTTIP2, WT1, EXOSC4, POLR2A, ENOX1, C1D, IFIT3, CAVIN1, MRPL19, DDX28, NELFE, SF3A1, RRS1, MRM3, MTIF3, HARS2, IFI16, DZIP1L, RBM15B, APOBEC3F, TEFM, ZNF598, DDX21, HNRNPUL2, RPL11, SMG9, CLK1, PRPF39, LARP7, RPS27L, CWF19L2, CDC40, UPF2, RPL9, DHX30, CCDC59, MRPS30, SF3B2, REXO4, ZC3H4, PRDX1, FASTKD4, NOL7, EIF3M, TRNT1, HDLBP, RBBP6, BOLL, MTHFSD, TOE1, RIOK2, CCNT1, SNRNP200, COA6, CMTR2, GCFC2, UBTF, ZNF638, TNS1, INTS11, ISY1, H1-0, MCTS1, RPL38, MRPL14, CNOT6L, POLR2K, GPKOW, RPL37, NOSIP, DDX60, MRPS10, DNAJC17, TDRD7, NUFIP2, IFIT1, RPS11, ESS2, USP36, DCP2, R3HCC1L, SMG8, ADARB2, EIF4G1, DYNC1LI1, PSMD4, SAMD4A, RCC1L, LSM6, FCF1, MRPS6, MRPS18A, KGD4, ANGEL1, EDC3, EIF3C, PHRF1, MRPS28, SAMD4B
Column: Table_3.xlsx-Intersections-Unnamed_1
Caption: of these RBP genes possess mutations that drive the cancer phenotype (Figure 1D and **Supplementary Table 3**)  Click here for additional data file

Genes (25): TIAL1, SMG1, PIWIL2, LIN28A, HNRNPK, MTDH, CRKL, ACIN1, DDX43, CCAR1, ADAR, ZFP36L2, RBM6, PCBP2, HNRNPH1, NXF2, TARDBP, XRCC5, XRCC6, TRDMT1, PTBP2, NSRP1, DDX18, IGF2BP1, SRPK2
Column: Table_3.xlsx-Intersections-Unnamed_2
Caption: of these RBP genes possess mutations that drive the cancer phenotype (Figure 1D and **Supplementary Table 3**)  Click here for additional data file

Genes (284): MRPS33, SPATS2L, LARP1B, RPL3L, NAP1L4, ALDH18A1, RRP1B, LSM5, RPP21, RPL27A, ALKBH5, ENDOV, RIOK3, RPS7, OAS2, EBNA1BP2, SLC25A5, TRMU, S100A4, MAK16, RAN, ZC3H12B, RBM44, RPL14, CMSS1, FDPS, POLR1G, ZC3H8, CLNS1A, AGFG1, PPIH, AHNAK, ZC3HC1, NUFIP1, FAM120A, DUS2, TSR1, RBFOX3, RPL39L, FKBP4, ACAA2, GEMIN5, PAPOLB, MEX3B, ZNF239, SSRP1, LTA4H, CKAP4, CSTF2T, RPS27A, MEX3A, CDC42EP4, EIF4E3, RCL1, DDX56, ZNFX1, RNASE8, YARS2, ZNF106, KIF1C, RNF17, EXOSC1, POLR2J3, PSMA6, SHQ1, RNASET2, SNRPF, EIF2B3, CSTF2, TSEN2, ILF2, UTP14A, PPARGC1A, DIAPH1, TMSB4X, PRPF8, RNPS1, OASL, CSTF1, RANBP17, METTL2A, RNASE6, MARS2, CSTB, XPO5, R3HDM2, UTP15, LRRC59, NIP7, KIN, WDR36, PTRHD1, NXF3, SEC61B, PUS10, SNRPA1, SYF2, TRNAU1AP, NXF1, EXOSC2, DCP1B, WRAP53, LRRFIP1, RPL36A, KRT18, FDXACB1, POLR2D, AEN, PPIB, SPATS2, DDX31, TENT4B, PRKRA, TDRKH, TEP1, SNRNP48, KPNB1, MSL3, NOLC1, ZC3H12C, NKRF, RNASE4, RDM1, ADARB1, EIF4A3, FAM120C, OAS1, DKC1, RNASE1, SRSF12, SMG6, ATXN1L, KRR1, DDX39B, PATL1, IARS1, EXOG, SF3B3, RBM47, NOP56, DZIP1, POLR1E, MRPL52, CPSF3, RPL12, RNASE2, RPP40, RPL26L1, ALDH6A1, ADAT2, HMGB2, EXOSC6, URB2, UTP20, NYNRIN, HEXIM1, RARS1, HNRNPAB, ELAPOR1, PDIA3, MPHOSPH10, RPL23A, TOP3B, LUC7L, UTP6, TLR8, EEF2K, MRPL37, FSAF1, URB1, PIWIL4, NUTF2, NOL11, RBPMS2, PDIA4, ZCCHC24, ALKBH1, GEMIN7, TRMT10A, NXT1, HLTF, COL14A1, FARS2, RBM14, EXO1, SETD7, RNPC3, SUPT16H, RNASE3, MRPL9, TDRD6, MAGOHB, EEF1E1, STRBP, L1TD1, EPRS1, GPATCH1, DDX25, CPEB4, SNRPE, FBXO17, MRPL24, POP1, METTL1, SRA1, TDRD1, MRPS27, TTF2, DHX33, NANOS1, HERC5, GFM2, TENT5A, WARS1, SAMSN1, CPSF4L, RPL7, ZNF622, DDX1, DNAAF2, RIOK1, SCG3, NOP2, MRPL53, FASTKD2, ZNF473, TRMT6, EARS2, NXT2, SIDT1, EIF1, ZC3H12A, RPL22L1, CAST, HNRNPA1, CPEB2, TUT7, KHDC1, MRPL3, GPATCH4, RPS20, ZC3H10, LGALS1, BMS1, DARS1, RPS17, GSPT1, TSNAX, ZFP36, TDRD12, DDX24, CCT4, EEF1B2, PTRH1, NAF1, NOP16, WDR75, ZC3HAV1L, METTL25B, AGO4, XPOT, MYEF2, RBM28, ATXN1, EXOSC9, RRP15, EXOSC8, SMN1, PA2G4, PAIP2B, PABPC3, AFF2, SYNE1, EIF4E2, EIF4A1, RBMS1, RBFOX2, PABPN1, MAEL, MRPS9, TARBP1, YTHDC1, RPS4X, KNOP1
Column: Table_3.xlsx-Intersections-Unnamed_3
Caption: of these RBP genes possess mutations that drive the cancer phenotype (Figure 1D and **Supplementary Table 3**)  Click here for additional data file

Genes (5): EIF1AX, KTN1, EIF4A2, DGCR8, EIF3E
Column: Table_3.xlsx-Intersections-Unnamed_4
Caption: of these RBP genes possess mutations that drive the cancer phenotype (Figure 1D and **Supplementary Table 3**)  Click here for additional data file

Genes (18): AFF1, CHD2, AFF4, SUZ12, FUS, U2AF1, SF3B1, EWSR1, EZR, SMAD2, RBM15, RPL5, HLA-A, DDX3X, FIP1L1, KMT2C, SMAD3, SMAD4
Column: Table_3.xlsx-Intersections-Unnamed_5
Caption: of these RBP genes possess mutations that drive the cancer phenotype (Figure 1D and **Supplementary Table 3**)  Click here for additional data file

Genes (10): QKI, IGF2BP2, CARS1, CLP1, SND1, YWHAE, CPEB3, RPN1, PCBP1, ZRSR2
Column: Table_3.xlsx-Intersections-Unnamed_6
Caption: of these RBP genes possess mutations that drive the cancer phenotype (Figure 1D and **Supplementary Table 3**)  Click here for additional data file

Genes (13): AGO2, SNRPN, EIF2A, RPS14, IGF2BP3, EIF2AK2, RTN4, ZC3H15, DNAJC2, SUMO1, RIGI, UHMK1, RDX
Column: Table_3.xlsx-Intersections-Unnamed_7
Caption: of these RBP genes possess mutations that drive the cancer phenotype (Figure 1D and **Supplementary Table 3**)  Click here for additional data file

Genes (413): TRUB2, MTFMT, HEXIM2, TRMT61B, GSPT2, DDX39A, RRP12, DIMT1, RPF2, ESF1, MDH2, RPS19BP1, MRPL42, AAR2, SIDT2, PTBP1, WDR46, ZYX, MYBBP1A, FAM32A, BOP1, RPS28, CACTIN, RBM7, RALY, RNASEH2C, CHLSN, DHX37, EDC4, LSM7, RPS15A, BICC1, GEMIN4, MARK2, RNASEK, MIF4GD, UBA52, H4C8, MRPL23, MTRFR, URM1, GTPBP2, MEPCE, PRR3, UBA1, DXO, RPS12, NOC2L, MFAP1, RPL24, MRPL45, PUF60, RPL35, EIF3B, DUS1L, GRWD1, DCAF13, CPSF4, RPLP0, RPLP2, EIF5AL1, RPL10A, ERI3, TRMT10C, EIF3K, NOB1, TRUB1, RPS26, HNRNPA0, C1QBP, ERI2, TSFM, U2AF2, MRPL28, RRBP1, STAU2, UNKL, RBM19, MRPL39, TDRD9, DDX41, LARP4, NOL8, RPL13A, ERI1, U2AF1L4, MRPL11, TRIT1, CISD2, CLASRP, PARS2, PPIA, GTF2F1, SLC16A3, IPO11, RPL19, MRPS2, ZNHIT6, KHSRP, INTS7, RUVBL2, RPS21, TRMT5, BRIX1, CTIF, FAU, ALYREF, NOC4L, CPSF1, PRRC2B, MRPL1, CCDC86, RPL29, LARS1, FASTK, TSLIG3B, NOL12, CCDC124, NOP58, GTF2E2, SNRPD2, BZW2, IFIT2, CTU2, TRMT1, DDX60L, RPL21, PQBP1, TRIM71, HSPA8, SARNP, GEMIN6, LSM10, POLR2H, XAB2, VARS1, MRPL38, TWF2, STXBP1, PUSL1, TRAP1, RBM12B, SF3A2, PRPF19, SUPT5H, RPL26, LONP1, GEMIN2, PARP12, RPUSD2, GAR1, PUS7, GTPBP10, ABCE1, RPL3, ZNF385A, SNRPB, CLK4, WDR12, SNRPA, RPS15, SNRNP25, POLR2E, PELP1, NAA15, WDR6, TFB1M, SART1, AIMP2, FARSA, FKBP3, ZC3H7B, MRPL18, TSLIG3A, IPO5, MRPL55, POLR2J, RPS8, PRRC2A, RPP25L, SNIP1, METAP2, USB1, TRMT13, WDR3, ACTN4, RAVER2, MRPL4, MRPL17, RPL37A, RNASEH2B, ZC3H18, TXN, DDX52, NAT10, RPS23, RAVER1, P4HB, RPL7A, TUFM, SSB, MRPL50, PINX1, RPS10, IPO13, FLYWCH2, DRG2, RRP1, IPO4, DDX54, RNGTT, VARS2, CD2BP2, AARS1, MRPS26, UPF1, TSLIG3C, MAZ, PPRC1, DZIP3, APEH, AKAP8L, RNASEH2A, DDX49, RPS5, PTCD2, PLD6, EIF5B, MRPS24, SNRNP70, TARS2, CLK3, EXOSC5, DAZAP1, GNL1, ARHGEF1, RPS18, ISG20, WDR4, DUT, TRIP6, TST, EIF5, LSM11, ASCC1, RPS9, CCDC9, DCPS, PTBP3, RPL8, IPO7, ZNF768, SNRPC, RRP7A, RNF113A, YWHAZ, UTP14C, SERPINH1, G3BP1, NSUN5, ZMAT5, RPL36, TUT4, INTS5, HEATR1, TRMT2A, NPM3, MRPL41, TPD52L2, SRFBP1, ZGPAT, NOC3L, POLR2G, INTS1, THOC3, SETD1A, PIH1D2, ARHGEF28, SYMPK, EEF1D, CSTF3, C1orf35, THOC6, ELAC2, TFB2M, ZCCHC7, REXO2, FRG1, RRP9, LSM14B, CARS2, CCDC137, RBM38, HSPE1, PLEC, RBM42, RPS2, PTCD1, GTPBP3, EEF2, H1-5, INTS2, REXO1, PRIM1, TRMT1L, MRPS11, C11orf68, TCOF1, TYW2, SARS2, MKRN1, DQX1, ZC3H3, MRPL51, PCBP3, RPS16, SLC3A2, ZFC3H1, RPL18, H1-2, PES1, RNH1, SF3B5, GEMIN8, MRPL35, EIF3J, DHX58, ZCRB1, MOV10, LSM2, ERAL1, RPL18A, EIF6, CARHSP1, TSEN54, POLR2I, CNP, RPS3A, HELZ2, DUS3L, SMG5, BST2, CHERP, NUDT16L1, FBL, QTRT1, TRMT61A, RPLP1, RPS3, MRTO4, FASN, RPL32, MEX3C, MTG1, REPIN1, CPNE3, PDCD11, FARSB, EIF3G, IGHMBP2, PUS1, EXOSC3, RPS24, KHDRBS3, SNTB2, THOC7, RPL28, MRPS31, RPUSD1, ZMAT3, IFIT5, TNPO2, RBMS3, RPL13, SUGP1, TRPT1, MANF, SURF6, ENO1, AKAP1, TUT1, NHP2, NSUN6, FASTKD1, POLR2L, ADK, NARS2, EEFSEC, MRPL15, HTATSF1, MRPL2, TARBP2, SNRPD1, PIH1D1, TNRC6C, TARS1, TAF9, EDF1, MRPL12, TRMT11, DYNLL1, EIF5A, TSEN34, KHDRBS2, ILF3, MRPL13, RPS19, MRPL54, NAA38, HENMT1, SMAD9, MRPL33, TSR3
Column: Table_3.xlsx-Intersections-Unnamed_8
Caption: of these RBP genes possess mutations that drive the cancer phenotype (Figure 1D and **Supplementary Table 3**)  Click here for additional data file

Genes (27): DNMT3B, GRB2, PDCD7, NUCLEOLIN, SMAD7, PTPN1, NOL3, NUSAP1, NME1, SAMHD1, OAS3, LGALS3, SRSF1, RUVBL1, TLR7, WDR5, HMGB1, DHX32, PEBP1, EIF4E, TES, ANKHD1, ANXA2, MKI67, TLR3, GNL3, PRKDC
Column: Table_3.xlsx-Intersections-Unnamed_9
Caption: of these RBP genes possess mutations that drive the cancer phenotype (Figure 1D and **Supplementary Table 3**)  Click here for additional data file

Genes (6): SBDS, DDX5, EED, RPL10, CNOT3, TOP1
Column: Table_3.xlsx-Intersections-Unnamed_10
Caption: of these RBP genes possess mutations that drive the cancer phenotype (Figure 1D and **Supplementary Table 3**)  Click here for additional data file

Genes (7): RPL22, DDX10, RBM10, PRPF40B, SETD1B, BARD1, FLNA
Column: Table_3.xlsx-Intersections-Unnamed_11
Caption: of these RBP genes possess mutations that drive the cancer phenotype (Figure 1D and **Supplementary Table 3**)  Click here for additional data file

Genes (9): AFF3, TERT, MSI2, TAF15, HSP90AB1, EZH2, DROSHA, SRSF2, CALR
Column: Table_3.xlsx-Intersections-Unnamed_12
Caption: of these RBP genes possess mutations that drive the cancer phenotype (Figure 1D and **Supplementary Table 3**)  Click here for additional data file

Genes (26): RPS6, LRP1, SMAD1, FSCN1, EIF4G2, APEX1, CORO1A, MVP, CDK9, CTNNA1, GRN, PEG10, HSPD1, ZFP36L1, RPSA, CEBPZ, CRYZ, GAPDH, PKM, HSPB1, LRPPRC, NQO1, ANG, PARP1, DNMT1, SRRT
Column: Table_3.xlsx-Intersections-Unnamed_13
Caption: of these RBP genes possess mutations that drive the cancer phenotype (Figure 1D and **Supplementary Table 3**)  Click here for additional data file

Genes (10): PHF6, PSIP1, XPO1, HSP90AA1, RANBP2, TFRC, BRCA1, DEK, DICER1, NPM1
Column: Table_3.xlsx-Intersections-Unnamed_14
Caption: of these RBP genes possess mutations that drive the cancer phenotype (Figure 1D and **Supplementary Table 3**)  Click here for additional data file

Genes (241): URM1, ZYX, HSPB1, HELZ2, PQBP1, RPS21, PRPF40B, AAR2, H1-2, STXBP1, PCBP4, TRIP6, CCAR2, H1-5, INTS5, SNRPA, TNPO2, P4HB, U2AF2, FTSJ3, MRPS2, NOP53, PIH1D1, MIF4GD, DCPS, ESS2, RPL37, UPF1, USP36, KHDRBS3, RNASEH2C, RPL18A, DHX38, CLK3, SETD1A, SCAF1, EEF1D, MOV10, EDC4, PKM, RPS19, RPL13, DRG2, ACTN4, LSM10, ZFP36L1, RPL19, SUPT5H, RPLP2, C14orf93, DHX37, ARHGEF1, ANGEL1, RPS9, SNRNP70, SF3A1, REXO4, GRN, MEPCE, NHP2, RPL29, RPS10, NPM3, RNASEH2A, RPS28, TUFM, RPL7A, PELP1, RCC2, SETD1B, PRPF19, AKAP8L, APEX1, EEF2, MVP, IPO13, H1-0, GTF2F1, SERPINH1, FBL, SKIC2, NAA38, EDC3, EIF3D, RRP12, EIF5AL1, NOB1, NOC2L, FASTK, EIF3G, RPL8, WDR6, TSEN54, POLR2L, TRMT1, FASN, C1orf35, EXOSC4, RPS2, ILF3, RPL41, EIF3K, FLNA, XAB2, THOC6, DXO, RUVBL2, CSRP1, TSEN34, TNS1, CAVIN1, CD2BP2, MRPL4, EIF5A, RBM10, LSM7, GNL1, ZMAT5, RPL35, PDCD11, INTS11, SNTB2, POLR2I, APEH, NAT10, RPS8, TPD52L2, GEMIN4, DDX54, AKAP1, LRP1, TRAP1, TCF20, EIF6, MRPL38, ALYREF, FAU, U2AF1L4, TARBP2, FTSJ1, NOL6, PINX1, CHD3, UBA52, VARS2, EIF3B, NOC4L, HDLBP, RBM42, BYSL, PUF60, CHERP, PABPC4, DGCR8, ZNF385A, SMG5, ATXN2L, SF3B5, DAZAP1, MRPS18A, CCDC124, RPS16, TCOF1, SMG9, SNRPB, UBTF, VARS1, RAVER1, PARP1, AGO2, PRRC2A, ISY1, SART1, TNRC6C, NELFE, POLR2J, GRWD1, BICC1, PUS1, BST2, EDF1, GNL3L, PES1, RPLP0, RPL13A, POLDIP3, CLASRP, DDX41, IPO4, SF3B2, KHSRP, ISG20, EIF4G1, RPL11, PRPF6, SNRPD2, SYMPK, RPS11, GTPBP1, RPL36, RPS5, YBX3, RPLP1, MRPL11, UBA1, NOL12, HABP4, RPS15, PTBP1, PPRC1, CTIF, SUGP1, SF3A2, INTS1, MRPS34, RRP1, RALY, RRP7A, RPL3, ARHGEF28, RPL18, LAS1L, EXOSC5, SNRNP200, RPL10, TDRD9, GTPBP2, MRPL41, LONP1, MRPL2, CACTIN, RPS3, MYBBP1A, EEFSEC, KAT8, GTPBP3, MRPL23, RPL37A, RRP9, CPSF4, TBL3
Column: Table_9.xlsx-Hubs_of_disease_module_II-Table_9_v1
Caption: hub genes in the networks and were shown to interact with multiple non-RBP genes (**Supplementary Table 9**)  Click here for additional data file

Paper: PMC6691814 (part 6 of 7)
